Gene lists read by software from the paper's tables and supplementary files (Rummagene). Names were converted to human gene symbols, whatever the organism studied; row order is not kept.

Genes (7): BCL2, HAS2, PTGS2, BAX, MT-ATP6, TNFAIP6, PTX3
Column: ijms-26-03603.nxml-Table_1-Genes

Paper: PMC12026530
